Paper: PMC11196739
Source: Rummagene, which extracts columns of genes from supplementary tables. Genes are given as human symbols even where the study used another organism, and not in the table's order.

Column: 41598_2024_65390_MOESM5_ESM.txt--PMID
Genes (34): ATG5 BAX CALR CASP1 CASP8 CD4 CD8A CD8B CXCR3 EIF2AK3 ENTPD1 FOXP3 HMGB1 HSP90AA1 IFNA1 IFNB1 IFNG IFNGR1 IL10 IL17A IL17RA IL1B IL1R1 IL6 LY96 MYD88 NLRP3 NT5E P2RX7 PDIA3 PIK3CA PRF1 TLR4 TNF

Column: 41598_2024_65390_MOESM8_ESM.csv--x
Genes (205): ABCA1 ACTA2 ADD3 AKR1D1 ANKRD33 ANP32E ANTXR2 ANXA3 APLP2 ARFGAP3 ARL4C ARL6IP1 ARPC2 ATP5MG ATP5MK ATXN7 BAZ2B BCAS2 BCL2A1 BLOC1S2 BZW1 C1D CCL20 CCL3 CCNG1 CD3E CD69 CD83 CD99 CHST13 CLEC12A COPA COPS2 COXFA4L3 CTSW CTSZ CUTA CXCL3 CXCR4 DAPP1 DCTN6 DIP2B DNTTIP2 DPYD DUSP19 DUSP2 DYNLT3 EEF1B2 EEF1G EGR2 EIF2AK2 EREG F3 FAM120A FBL FBN2 FBXL13 FCGR1A FCGR2A FLNA FMR1 G0S2 GALK1 GALNT1 GCH1 GNLY GYPE HAL HLA-C HLA-DQB1 HMGN3 HSD17B12 HSDL2 HSP90AA1 HSPA1A HSPA8 IER3 IER5 IL10RA IL1B IL2RB IL2RG IL32 IL6 ITM2A ITM2B JOSD1 JUNB KARS1 KBTBD7 KIAA1143 LCK LDHB LMO4 LYPLA1 LYZ MAFF MAP3K2 MRPL3 MS4A1 MSH3 MT1H MTPN NDUFB4 NDUFS6 NEK7 NFE2 NFKBIZ NME1-NME2 NPM1 NR4A2 NSMAF NUMB NUP214 OPHN1 PABPC3 PARK7 PDCD6IP PDCD7 PDK4 PELO PHB2 PIK3R1 PIM3 PMAIP1 PNRC1 POMP PPIB PPIF PPP1R15B PPP2R5A PPP3R1 PRCP PRKACB PTGES3 PTX3 RASGRP1 RCN2 RHOH RNF11 RNF130 RNF139 ROCK2 RPL13 RPL13A RPL22 RPL23A RPL29 RPL32 RPL34 RPL36 RPL36A RPL37 RPL4 RPL41 RPL6 RPL7A RPL8 RPL9 RPLP0 RPLP2 RPN2 RPS23 RPS4X RPS7 RPSA SAP30 SCP2 SEMA3E SERPINB2 SERPINB9 SH3BGRL SH3BP5 SHCBP1 SHROOM4 SLC22A4 SLC25A37 SLC71A1 SNRK SNRPD2 SNRPD3 SSB STARD4 STK3 STX6 SYTL3 TCF7 TLE4 TNFAIP3 TRAT1 TSPYL2 UBA52 UBC UBE2NL UBE2S UFD1 UXT VDAC2 XPNPEP3 YWHAH ZAP70 ZMAT3 ZNF267 ZNF331 ZNF467

Column: 41598_2024_65390_MOESM10_ESM.txt--Symbol
Genes (23): CCL20 CCL5 CCR6 CXCL11 CXCL12 CXCL17 CXCL5 DKC1 FBL FBLL1 MAP3K14 NOL11 NOP56 NOP58 PDK4 PDP1 PDP2 PDPR PF4 RRP9 SNU13 UTP20 XCL2
